Paper: PMC8562625
Source: Rummagene, which extracts columns of genes from supplementary tables. Genes are given as human symbols even where the study used another organism, and not in the table's order.

Column: mmc2.xlsx-Table_S13-Unnamed_7
Caption: four BP traits in each stage 1 and stage 2 cohort are shown in **Table S1**  Document S2. Tables S1–S16Table S1. Descriptive statistics for stage 1 and stage 2 cohorts Table S2. Psychosocial measures in stage 1 and stage 2 cohorts Table S3. Genotyping, imputation, and statistical analysis for stage 1 and stage 2 cohorts Table S4. Filter threshold used for trans-ethnic association test in stage 1 Table S5. Effect size and p value of the 1,624 significant SNPs within each BP/psychosocial trait and ethnic group from the stage 1 + 2 meta-analysis Table S6. Association results by stage and for stage 1 + 2 combined for the 15 novel SNPs Table S7. Ancestry-specific associations of the three SNPs identified in trans-ethnic meta-analyses Table S8. Replication of known BP-associated SNPs in the combined stage Table S9. Percent BP variance explained by identified BP SNPs Table S10. Annotation obtained from HaploReg and FUMA for all the 1,624 significant SNPs identified in the combined stage Table S11. Annotation of all SNPs in LD (r2 > 0.6) with novel SNPs Table S12. eQTL analysis performed by PhenoScanner v2 Table S13. Chromatin interaction analysis for novel loci Table S14. Genes mapped by all SNPs in LD (r2 > 0.6) with novel SNPs Table S15. Gene set enrichment analysis of the 74 prioritized genes mapped to the novel loci Table S16. Previously reported associations (from GWAS Catalog) of SNPs indexing the genome-wide significant loci identified in our BP GWAS, taking into account effects of psychosocial factors
Genes (37): LYRM2, SLC35A1, NNMT, PTPRQ, SLITRK5, FSTL5, GABRR1, ANKRD28, CADM1, HTR3A, RFTN1, UBE2J1, MARCHF1, MEAF6, MAP3K7, PNRC1, ZBTB16, PM20D2, EPHA10, GRIK3, GNL2, IL10RA, SPMIP2, BACH2, PLCL2, PPP1R12A, SYT1, KCNH8, DAZL, TMPRSS5, C6orf163, ZC3H12A, CGA, CNR1, PAWR, OTOGL, USP28

Column: mmc2.xlsx-Table_S14-Table_S14_Prioritized_genes_mapped_by_all_SNPs_in_LD_r2_0_6_with_novel_SNPs; mmc2.xlsx-Table_S14-Unnamed_5
Genes (66): PPP1R12A, SATB1, EPHA10, MYF6, RAB5A, DNALI1, ANKRD6, MARCHF1, ZC3H12A, CFAP206, TEX12, GABRR1, CADM1, MAP3K7, LIN7A, USP28, SNIP1, TMPRSS5, PLCL2, PM20D2, METTL25, MEAF6, RBM7, UBE2J1, ETFDH, CDCA8, C11orf71, EFHB, AIRIM, RRAGD, RFTN1, LYRM2, GRIK3, FSTL5, SLITRK5, OXNAD1, DPH3, GNL2, C4orf46, RNGTT, SPMIP2, HTR3A, ACSS3, SYT1, OTOGL, SLC35A1, IL10RA, CGA, ZBTB16, MDN1, CNR1, KCNH8, ANKRD28, PNRC1, C6orf163, PPFIA2, TBC1D5, BACH2, PTPRQ, DAZL, NNMT, GJA10, IL18, PAWR, CCDC59, MYF5
